Paper: PMC13561577
Gene lists read by software from the paper's tables and supplementary files (Rummagene). Names were converted to human gene symbols, whatever the organism studied; row order is not kept.

Column: NIHMS2207870-supplement-SupMaterial4.docx-0-IL-10
Genes (10): VEGFD, IL6, CCL17, TEK, PIGF, IL2, IL7, IL5, CCL13, IL15
